Source: Rummagene, which extracts columns of genes from supplementary tables. Genes are given as human symbols even where the study used another organism, and not in the table's order.

Genes (22): PTPN7, CD9, DHRS3, TNF, CCL7, CCL2, IL6, DUSP2, CCL20, CDC42, PDE4B, BCL2A1, PTGS2, PTX3, STX1A, FABP5, NAB2, MAPK6, TNFAIP3, CXCL2, EMP1, ATF3
Column: zdb1751.nxml--Index_diabetic_twin; zdb1751.nxml--Unnamed_3
Caption: when compared with 12 normal MZ twin pairs and 51 normal singletons (Fig. 1) (**Table 1**)  Q-PCR analysis of monocytes of MZ twins with and without type 1 diabetes and healthy control (HC) MZ twin pairs. The quantitative values are expressed as fold changes; in essence, the quantitative value obtained from Q-PCR is a CT. The fold change values between different groups were determined from normalized CT values as previously described (5). Data were standardized to 51 healthy control singletons (used as the calibrator). Significance was tested by ANCOVA so that values >1 (*) reflect higher expression and <1 (†) lower expression in twins than in these control singletonsPDE4BCCL20DUSP2IL-1BPTGS2IL-6BCL2A1PTX3ATF3TNFAIP3NAB2TNFCXCL2CCL7STX1ACCL2EMP1CDC42PTPN7MAPK6DHRS3CD9HSP1AFABP5

Paper: PMC2889775
